Source: Rummagene, which extracts columns of genes from supplementary tables. Genes are given as human symbols even where the study used another organism, and not in the table's order.

Genes (1832): GNG2 NPC2 ALDH3B2 SLC7A2 ARMH3 PROM1 KCNS1 GRK2 INPP5J TREM2 TAFA5 RPS6KA1 SERP2 MTMR6 C5AR2 CCDC154 QTGAL BHLHA15 DCAF13 SORL1 HSF5 IGFBP7 MIPEP PRDM1 PPIB PADI3 SEMA3A LEPROTL1 SLC4A10 DCST1 KCNQ3 CLEC17A CDCA7 PLA2G4D NSMAF NACAD TSLP PARP4 OR2AG2 BTN3A2 USP25 CELA1 CIITA CAMP FOXL2 GIT2 CD74 KLHDC9 ENTPD5 KCNJ8 TFEC ADAM10 RPS27 IL33R TEAD2 RP2 SSR3 CANX NALF2 B2M ATP5MC3 COPS3 PNMA2 RETSAT TMED9 SLC25A43 CLIP4 EPHB2 LYPLA1 HACL1 WASHC2C NLRP14 SLC10A5 ANKRD7 TMEM255A SLC7A11 FAM13A DPYSL4 NAMPT LILRB2 L3MBTL4 CSTB DOCK2 FAM174B STK32C PRKCE AGO1 H2BC9 ST6GALNAC3 TRIM64B ASAH2 AHSP ZNF214 CPPED1 SBK3 ZDHHC19 CLEC4C OR2A1 SLC22A16 IFNAR2 KL FFAR4 CD1C FGF16 MS4A2 PLD2 IFT88 ERN1 IL24 HEATR6 CLEC18A FRRS1L JAML DHRS7 CABLES1 ZNF609 PCDHGA12 PEX2 TMCC3 STEAP1B ERV3-1 P2RX7 LILRB5 KCTD12 PLBD2 ADA2 NXPH3 SLC6A16 CCL7 AVP UBXN4 BRI3 PSMB8 COL6A5 ASCL2 GJB2 FBXO6 RPL10A TINAGL1 GBP1 HRH4 C2orf69 TMEM45B SLC16A14 ATP8B4 IL18 TGM3 SLC6A6 SMPD3 IRF8 MAB21L3 SLC39A11 P2RY14 TTN C1orf115 OSBPL1A TBC1D2B FEZ1 SND1 BPNT2 TTI2 IKZF4 GZMB HSD11B1 ADPGK LRRC2 TMSB4Y RAB3D SLC4A7 CLC PIK3CG SLAMF8 SLITRK5 CSF1R USP35 TMT1B DNASE2 C22orf42 PLPBP HTR1F CD163 CDKAL1 SDCBP EXT2 GLB1L2 GYPC MEGF9 TCL1A IGLL1 HBP1 VGLL3 SGPP1 BTG1 ZAP70 TNS3 CREB3L2 RXFP2 SCO1 HGF ARHGEF17 FREM1 IL27RA NRROS SLC35F6 LRP1 MRPS15 ST3GAL1 PHLPP2 SERF1B HAS1 TGIF1 NLRP12 EBPL C1QC ALDH1A2 RPL39 EIF3A NUDT10 HCK MMP7 TNFRSF4 HRH2 AMFR CTSH QDPR LAMA3 AOX1 CERKL TLR10 EIF3L SERINC2 C2orf80 CDC42 FLRT2 ASXL2 CRACR2A CTSS PLIN2 CLN5 CALHM2 STEAP4 SHCBP1L NMU GPR32 CHD7 SLC1A6 TRIM29 SMPDL3B BMAL2 OR2A42 RHBDD2 INTS10 GOLGA8B LRATD2 DPYD ITGB7 RBP1 CLEC4A XIRP1 FOLH1 FAM86B1 TRIM47 GLB1L LIFR ABHD12B CD8B2 FCAMR CXCR1 FCGR2B EPS8L2 TGS1 ACTR3C SGTB VPS36 NKAIN2 LYPD6 RIPK3 CLIP1 NBN VCAN MYRIP SEC14L2 EEF1B2 RGL1 CD55 SIGLEC5 LYRM4 TMEM37 TSR1 SP110 TGFBR3 PHGR1 MSRB3 ASGR1 FDFT1 FAS GPC4 UBE2QL1 AFP NCOA4 DOC2B PUS7 IL10RA PRCP TDRD9 GPRC5B TNFRSF1B HLA-DQA2 TRPM6 LPAR1 ME2 NLGN1 TRAK2 KCNMB1 ENPP5 PLAC8 HMSD RAB11FIP1 HSPD1 ZDHHC20 ZFC3H1 RPLP0 ZNF132 CREBL2 TRANK1 RTN4RL2 SLC25A30 MAS1L KRT15 BTG2 ATP6V0C CYRIB IL1R2 ARSB ZNF831 ACSM1 CD209 OSTF1 LZTS3 INTS6 RRAGD P2RX4 PDE3B EDEM2 TCEAL2 TAGAP NFAM1 SSR2 CCR3 MOCS1 GAB2 EVI2B STEAP1 CLEC9A SEC22B EFCAB14 AHNAK DNAJC13 GM2A USB1 LARGE2 BFSP2 CALCRL STON1-GTF2A1L TNFRSF19 TMEM221 PTPN22 OR2I1 PARN PPP2R2B OAS1 LRRC49 FBLN5 CHMP4C SLC25A3 ITGA2 ADAM17 KIF13B ARHGAP26 HLA-DQB1 AIF1L ABR PCM1 TBL1X SV2B CD300LF SELENBP1 TMED2 PMP22 PPM1E MANBA GALNT5 RAB17 SUN2 ZNF491 LAMA1 SLC52A3 YTHDF3 STK3 IKBIP STXBP6 TSPAN16 PLEKHB2 FYCO1 AKAP11 TRIM43B GPM6B RFLNB GCSH MEIOB RPL3 EIF3F EIF2AK2 SEL1L EPHX4 KBTBD12 MFSD6 CCDC200 GID4 S1PR2 CAMLG SORBS3 FAM124A TRIM6 TMEM236 WDFY2 CYSLTR2 DICER1 BST2 CHRNA7 SLC4A3 LY6K SLC40A1 HOPX MEIOC ARNT2 SESN3 IFI44L CALR GNG4 HSPG2 CYP4F22 MARVELD2 SCART1 CSF2 RNF144A DIPK1A PKIB FPR3 CASP3 F5 UFM1 HMOX2 GEMIN4 PAK1 ARHGAP42 RPSA HFE ADAP2 OXR1 FKBP1C VSTM2L QSOX1 OTOF ABCB7 CCDC47 SLC30A3 SCNN1A NKX2-3 PDIA3 GUCY2D CRTAM C6orf141 RPS12 ESYT3 CD1A GRINA TPSB2 HADHA TMEM106A SNAI1 RAB31 GIMAP6 MPZL2 OSBPL11 SLIT3 DRAXIN CMPK1 UNC93B1 KLF6 NIBAN2 ANXA1 SPMIP2 SUMF1 MLF1 KIAA0040 SLC38A10 CD84 PNRC1 EXTL3 HSD3B7 CAPG GSG1L EDA LILRB4 RPS6 BICC1 HLA-F HLA-DQB2 GLB1 LIPN MYD88 GPRC5C BNIP2 CRISP3 PNMA8C PTPRS GET3 ITGA9 PPARG CARD6 DENND5A MCFD2 IDO1 ATP8B3 RNF212 GLIPR1 ACVRL1 RPS13 DNAJC12 KLF15 TRIM5 COL8A2 PDK4 PTDSS1 MMP15 LACTB SYTL5 SEMA7A METTL9 SPON1 FGFR2 AP1S3 SEMA5A CDH7 MME KCNK13 TMEM54 COL17A1 SLC43A2 CXCR2 CNEP1R1 MCPH1 PPARA SIRPB1 PDCD1LG2 BRSK2 TGFBRAP1 RNF24 AKNA TPCN1 ZSCAN23 GPR132 RGPD6 MRPL33 SCARA3 CLIC2 HSD17B4 MCOLN2 OXCT1 LAPTM5 CSGALNACT2 CPQ CYP11A1 ALDH3B1 CD300LG ARHGAP27 TMEM184A ADAM28 TMEFF1 NOD2 EHD2 ENAH MAFF LIMCH1 TMEM156 MED30 CCL24 CCDC69 KLF5 IKZF2 HDC B4GALT1 NACA SMIM10L2B VNN2 CHP1 SYCP2 ACE CRABP1 RASL11B MRC2 PDIA4 PICK1 ADAM9 MMP9 ANXA2 RCBTB1 ATP6V0D2 ALDH1L2 ARL4C CD79A SSR1 TMEM164 MB MYO7A TLCD3A CCL4L2 PERP WDR11 TNFSF15 TNFSF18 MEFV SLC6A13 FAM86B2 SCIMP PLA2R1 ERO1A MYO1E NUDT3 SLC18B1 ELP3 HTR7 ACSL4 GJA3 SPATA13 LAMB3 COMT PRNP KLRC4 COL9A3 FCAR NECAB2 CDC50A TAF2 PRR16 COL16A1 CDH1 ANOS1 SIDT2 SLFN12L DESI1 CENPVL3 SOCS2 FBXO27 GAS7 SEC24C SMIM35 PIEZO2 ENPP3 TNNI2 CHST7 RASGEF1A FHIP1A SHISA7 DUSP16 FCRLA MAN1C1 WNT6 SOWAHD GPR171 THADA IGLON5 ESYT1 HNRNPA1L3 SHISA4 PGM5 PARM1 TNFRSF10A HPS5 SMARCD3 RPL27A ELFN1 NOP53 HGSNAT CYSLTR1 NEDD9 SULT1C4 KLF3 FLT3 GNGT2 COL6A1 TPK1 FABP3 BEX5 TLR6 RAB43 RBM45 ADORA3 MAN2B2 SLC46A3 RPL30 CLEC4D CRIM1 RNF185 NIN TSPAN12 ANKRD36B AP3M2 CD83 VPS18 CACNG8 NPM1 SPOPL TMEM167A RPS6KA3 NUAK2 TLR1 BLTP3B RETREG1 GPRIN3 MTUS2 MSL3B ZNF223 LRPPRC AP1S2 RSPO2 EPN2 TRAPPC11 HAAO EML5 XPO7 SYT6 PSMD7 CEBPE RAB2A SERTM2 RAPGEF2 PROSER1 ZSCAN32 UGT3A2 GFRA2 GNA14 P3H2 WDR43 CLEC4E CERS1 PDPK1 TUBB6 PHLDA3 SUSD1 SPATA32 STRN KHDRBS2 PLCL2 ST6GALNAC2 FAM3B NHLRC3 VIRMA TFEB DNAJB9 TNFAIP6 PADI2 IL17D PGAM1 CEBPA AMOT CSF3R IKBKE MAK16 PCLO MGST3 PSTPIP1 RPL41 ANKRD20A1 NRIP3 CHCT1 TCP11L2 GLIS3 RUSC2 PTPRE TTC22 C10orf105 AGPAT5 FAM78B GALNT3 TGFA RREB1 CKAP4 FZD8 ZNF165 ANKIB1 ARC TVP23A PLCXD2 BST1 KCNAB2 VWCE MICAL2 NIPAL2 ARMC1 CD1E MGAT3 ICOS ADCY3 PDE4D TBC1D31 TULP2 SLC1A3 SULF2 RAP2C OLR1 RPL37 CERCAM GAA ONECUT2 DPP10 PRDM16 KCNK10 CHPT1 EPG5 RNF130 ADCY9 NOC3L KLRG2 CMTM7 PAG1 HTRA4 PRTG C19orf38 SEZ6L ZNF587B TBC1D30 ZMYND15 CCNG2 SLC38A11 LFNG DMD MT1F PSD3 PABPC3 ATP9A HS6ST2 SRPX TRAM1 TBX3 COX10 PAFAH1B1 SH3BGRL PLEK2 PTPRD TSNARE1 ALB CCNG1 SF3B6 ARHGAP9 TMED5 GIPC2 PACSIN1 DPEP3 CES1 SERP1 EEF2K GRK3 PROX2 ANKFN1 RPS23 NKAPL DIS3 KRT81 CCL2 APOL6 ZNF16 SLC31A2 RPS6KA6 TMEM150A CTAGE15 ARL11 RBP7 ZNF143 CD8B CCDC186 RXFP1 SSH2 KDELR3 C6orf120 SGMS2 TACSTD2 CLPB CYB5R2 APOL2 THBD LAIR2 CTF1 CLTC C6orf47 EIF4EBP3 ATXN7L1 SYT9 PCP4L1 CCDC39 NSMCE2 ERAP1 NOX3 VSTM4 GNPTAB NR1I2 ULBP3 QPCT ABCB4 SYN1 PWP2 ERMAP CA1 SIGLEC15 PDIA6 IL4 BACE2 TGFB2 ANGPT2 LRPAP1 AMPH RIOK1 SLC39A10 DDOST TPMT NUDT7 DCPS AGTPBP1 NEB SRR PDLIM2 CDCA7L PID1 RPUSD4 DDN DAGLA CAPN12 FCRL2 AP5B1 A2M SPDYE1 CPA3 KMO LPIN1 GTF2F2 SIGLEC6 CD52 OVCH1 SYNGR1 TBC1D3L TMPRSS9 SLC14A1 PAK6 PPM1M C8orf48 BMX POFUT3 AGO4 HEPH FKBP11 ICAM3 FCER1A ANP32E KRT23 CTAGE8 SFXN4 MYCL SCN4A SDR42E1 ENTPD7 CELSR1 EIF4B RAB10 KRT7 WASHC5 ITPR2 HVCN1 ACTR2 CX3CR1 SDC1 MAMDC2 EMP1 SKAP2 PCSK7 APBB1IP SDK2 CS TEK ZNF317 EIF4E3 RBFOX3 MGRN1 FIBCD1 EDARADD NHSL2 BTBD8 SORD SUPT20H RPS25 TERF2 CRTAP PLEKHB1 ZNF470 ZBTB38 RIN2 SIGLEC11 LAPTM4A RPL28 DPP4 MS4A7 ELOVL3 VPS26C ADGRA2 SYN2 RANBP10 ULBP1 UNC80 CIB2 LRCH2 UTF1 NOL10 CHURC1 CLEC6A SPATA12 USP48 TNIP1 DYNC2LI1 CAPN2 KIRREL3 PPP1CB ADRB3 SPOCK1 SGK1 GIMAP4 ADGRG1 CD48 DHTKD1 FOS RIMBP2 TAFA2 PACS1 NINJ1 AARD SACK1A CROCC SIGLEC7 SLCO5A1 HLA-DRA TPD52L1 RAB8B CDH9 MAFK PDGFRL MCM4 LYRM1 LYPD8 LARP6 DDR1 SIGLEC14 GPR82 COLEC12 BSDC1 PDE4B LMAN2 KIF26A SHC2 TMX3 GPR142 IL3RA CPVL ANKRD44 TCN1 UTS2 CACNA1D PRODH GCH1 DHX33 EZR SELENOP EIF2S3 GPR55 RAB36 THAP1 PPM1D ACSM3 C1orf162 ACTR3 EEF1A1 IKZF3 LARGE1 CADM1 AP3B2 NCOR2 ASNS FANK1 GUSB SLC18A2 EIF2A STAT4 LONRF3 LTA4H C2orf76 CAT SETDB2 PKD2 TCTN3 DYNC1I1 CYFIP2 HSPA12A UBXN2B ESR1 NAP1L2 COXFA4L3 PREX2 PCDHGB5 TMEM167B APPL1 GJB3 ZFP36L2 KCNG2 GPAT3 CDK3 FGL2 IL13 PAK1IP1 TP73 SPTBN1 PRSS3 GFI1 PPP1R27 CCL23 GJC1 GSPT1 FCN2 PXK TRIM73 IQCJ-SCHIP1 FOLR2 TRPC5OS PXN RAB27A CXCL13 PDLIM4 LRRN2 TLR4 SLC27A1 TDRD1 EDA2R GNS DOCK11 ACSL5 GCNT2 EXT1 TMTC1 IL4I1 B3GNT8 WBP2NL WDFY4 PTPRC TMEM127 IGFBPL1 HTR1B SMKR1 SDCCAG8 HS3ST3A1 SNAP25 OR2C3 CHDH KIAA1671 MLNR NNAT DES ABCB11 RNF213 BAG4 RASSF2 WASHC4 NIP7 SLC14A2 NLRP3 NAV1 KLHDC7B SORT1 ZNF560 PCOLCE2 COL5A1 GLS TICAM1 LILRA1 GALC MTUS1 SHF ESR2 LILRA2 TNFSF13B STK17B GPR84 PEG10 MON1B RAB11FIP5 SCGB3A1 BFAR HNRNPA1 ZNF483 RAB11FIP4 LAMP3 CTAGE9 ABHD1 TXNIP NTSR1 ADCY7 NOTCH3 MAP7 PSMB9 SLC25A21 CORO2A RBM47 ERLIN1 LYPD3 BEND7 ABCA13 LAD1 BHLHE41 MSMO1 PLA2G3 AP1G2 LGALS8 ARHGAP28 RNF125 REL LRP10 OLFML3 PCDHGB4 ARK2C FAM20A TMEM191B BPI RHOH KIF21A ALPK2 POU2F3 EPAS1 AGPS PHLDA2 OR4D1 CCSER2 CD1B LACC1 CSMD1 BMP1 IL1B ACOX2 RAB44 CYB561 ASPH MOK ARL9 TMED3 KIF16B DEK HOXB7 OLFML2A TUB RERE SLCO4C1 CD59 CUX2 ADCY1 NIBAN1 MMP28 CRIP1 PTPRK ARHGEF6 TTYH2 CNMD HS3ST1 OR2A7 PCNX1 CXorf38 CYP4F11 RRM2B GPR137B OXA1L LGALS1 SLC16A2 CXCL16 GDF2 CR2 NSF ZC3H12A OLFML2B KCNK15 ITGA4 GALNT18 TIMP2 PFN2 MALL PLXND1 OAS2 COL15A1 VIM RPL22 CD101 FNDC3B PTH2R CD53 RASGRF1 USF3 CHRM3 ITGB4 SPG21 ZNF438 PPT1 HAPSTR1 VAT1 KCNH1 FAM133A BLOC1S1 BCL6 NCKAP1L RHCE CAMKK2 ACP3 OSM TMEM87A ZNF366 CSF2RA DENND11 CYB5B PIK3CD UGP2 MPHOSPH8 GATA2 PLIN5 ITGAM NR4A3 COMMD8 CCDC8 SLFN12 PDPN CYP7B1 NLN L2HGDH CCL22 EGR3 NUPR1 PLPP2 ABCA2 SEMA6B TSLIG3A MBOAT1 PRSS57 MTF1 PIGB PRAME MB21D2 GRN CYBRD1 BNIP3L MCC CLINT1 CA6 POMC LURAP1 GLT1D1 IER3 BATF2 BAK1 GRIN3A SPP1 HYOU1 NCAM2 SATB2 LYSET UBE2V2 TMEM71 EMILIN2 MORC3 DUOXA2 RPL10 ARHGEF35 SMIM14 TASL CTSO N4BP1 POU2F2 NCSTN EMB GIMAP1 MSN RSPO4 ACVR1B NSD3 RPL19 NRP1 IRAK3 IL36R SLC30A7 PGK1 HCN2 ALS2 M6PR PIK3AP1 INTS9 ASAH2B IL16 C1orf54 MTDH NDRG1 TMEM204 NAAA SPINT1 SAMD9L MPP3 OSGIN2 PSCA HS6ST1 MYDGF C2CD4D TMEM258 METRNL ANXA4 OAZ3 TRIM16 DOCK4 MBP DNTT LIPM RPL18A PARVG C14orf132 PLEKHH2 SYNC PNMA3 ZNF462 FBXW10B GPR141 GSDME SLC25A27 ABO SH2D1A SNX27 NFKB1 SPESP1 RAPH1 PIWIL3 ACSS3 PKLR B3GNT7 TRIM36 PPP1R11 MTM1 ADGRE3 TCEAL5 AGA GIMAP2 TENT5A PRKN SMCO4 G0S2 SMCR8 VCPIP1 CAST DCSTAMP IQANK1 TXNDC5 IRX6 BTN3A1 RNF149 RGPD2 TMC5 RRM2 DEPDC5 LGALS3 RNASEH1 STARD9 ATMIN LAIR1 PCSK9 SLC10A4 ADGRL3 LRAT SRPRA CCDC126 SALL4 S100A11 PPP2R3A SLC16A7 PITPNA LPL STAT1 IL10 SCN5A SNTB1 P2RY10 CYGB TPSAB1 EEF1AKMT1 RNPEP RSPRY1 RASAL1 XPO4 ASS1 SWAP70 HTRA1 PLCD1 ALOX5 TRIM22 CREG1 ACP5 CH25H TNNI1 SLC35B2 TCAF2 COL1A2 HS6ST3 MORN2 CASP10 POR FABP5 MGAT1 WSCD1 HDX FBXO30 LUM MTMR9 TFAP2C NCR3 EGR2 FBXO11 PLAAT5 EIF2S3B CHRNA6 PUM2 FBXO2 CEACAM1 IL12RB2 CPD ANG HIPK3 PLAU CPE NPTX1 SLC26A11 ADM2 CEACAM6 SGIP1 OSTC CHST11 CKM LPAR6 FAM47E MAOA GOLGA8A CHRNB4 CD302 WNK2 RBP4 OCLN CHST4 CASP1 JMJD8 RAB39A RAP1GAP ATP6V1C2 DHX57 GDF3 GPR157 FBLL1 IMPA2 CIMAP1B IL1RAP SSPN SLC27A6 H2BC26 PRRX2 PABPC5 ATP10D TMEM70 UST MAML2 TNFRSF9 CRYBG1 PLSCR1 ATXN1 CPEB1 ANKRD22 NFATC3 CDC42BPG CCL26 ELF1 RFX8 SPAG17 SYTL3 BIRC6 SGPP2 ARHGEF10 TTC39A HEG1 AXL SGPL1 OTOA ODAD2 NANOS1 SEC24A CHMP7 PIWIL4 ADGRG6 FASLG CLDN23 NAB2 HSD11B2 GJC2 ARHGAP30 MMP12 PNPLA1 FGD5 SP140 TCEAL3 SNRNP48 TMEM243 ITGA11 ALOX15 LDAF1 STOX2 LSP1 SMAP2 PTGIS SLC12A4 CPB1 LRRC25 DTX1 TBC1D2 ATP10B PIGR RPS8 SERPINF1 TIPE3 TRAF3IP2 GRIP1 IGBP1 GALNT6 SLC2A14 OXGR1 SLC23A1 RPL6 CCR9 MTFR1 BCL9 THY1 MOCOS FRY ESPN RPS6KA2 CIDEB ZNF213 PRG3 CNOT6L ANKRD12 SLC8A2 ST3GAL4 SFTPD ROBO4 CRHBP BMPR1B ERRFI1 TNFSF11 ITGA7 GPC5 GPX3 BTN3A3 SCIN RPS27A LGR6 PRP4K BBS12 C17orf107 PLEKHA2 MRC1 CTC1 LPXN TENT4B WDR47 CNTNAP4 GFRA3 FARS2 ATL2 CEACAM5 CHST2 AVPI1 ATP8A2 CFI PEMT GSTA4 FAM178B ADAMTSL5 ASB2 ENPP1 GPN1 S100A16 CSF1 NMUR1 SH3BP4 ZAN LONP2 TM7SF3 ZNF300 ASB13 UGGT1 FZD9 ANKAR RAC2 CD80 SNX7 IGF1 MSR1 NECTIN4 CLEC7A MMEL1 ADAM23 TLCD1 PRKCB S1PR3 SLC12A8 ARTN TMEM132A BCAS4 TNFSF8 PTPRG BAIAP2L1 SEC31A SMIM33 EFS SBF2 SLC16A8 UBR5 BTD MOSPD2 XKR7 CACNA2D1 OLFM1 ALDH3A1 CLCA1 YPEL2 ENPP2 UTP23 SLC37A2 THEMIS CD14 MRPL13 SRBD1 ITPR1 CHRNB1 CYP4F2 HIP1 ZBTB7A KCNE5 RUNX2 EPB42 TMEM154 ODC1 TMEM121 ABLIM1 KPNA3 CCR8 DRC11 HEXA WDR72 C1GALT1C1 ALKBH7 HEATR5B ELK4 VWA7 SELL SLC6A12 CRIP3 CHRDL1 LCP1 DCPH1 FBXO17 ANTXR1 C1RL SYT1 NPBWR1 TNFRSF10B KIF5C HLA-DRB1 NRG4 DOCK10 GNA15 CDRT15 TAP1 KRT17 RPL13A ARMH1 MALT1 PLPP1 EDEM1 RPL14 IL2RA TPSD1 EIF4EBP1 IL1A RELL1 FOSL2 MESP2 KLRG1 OPN3 PLEKHG6 ICAM1 OASL TPBGL DRC3 ZNRF3 DNAI3 OXER1 PALLD PAK3 POMK NBPF9 ARL8B TIRAP KIF21B CNPY4 ARFGEF3 CSNK2A2 SIGLEC9 EHD4 PPP1R9A SEMA4A GLI2
Column: mmc2.xlsx-Table_S3-Unnamed_0

Genes (1141): GAS2L1 PTPN12 EPS15L1 GOLGA2 SLC6A11 FAM89B MINK1 H4C9 AMDHD2 DENND2D SGSM3 CC2D1A PNKD GP6 ABHD5 ANKRD55 CHD4 GALT HMGCL MOB2 SRA1 CXCL2 KRT10 TRAPPC3L PPOX CCM2 HPSE2 PLEKHO1 UNC45A MBIP ACER3 TIMM8A DRC2 STOM CERS4 RGL2 WDR97 CBX7 USP4 LIN28B CHRM2 LRRC7 TONSL TRNAU1AP SMTN ADAT3 TPST2 HPN VPS29 TPM2 SCX UPK1A STK11 AP1M2 NPIPB4 MMD TSPAN14 FFAR3 PAM TWF1 MTLN GNMT KRT72 MRPL57 TEX264 EIF3G USP47 PEX6 DHRS4 GATA1 PTCH1 IGF2BP1 INTS6L KDM8 PSMC5 TBC1D3K GRIK3 ITPKB CAPN13 UBE2J1 ATG14 ZGLP1 VCL ATP2A3 MIGA2 MAD2L1BP AMPD2 RAMP3 CRELD2 ARRDC1 INO80C AIP CFTR DNM3 ANO9 FAM177B TEC PIGQ LRRFIP2 OPRD1 CCND1 WDR45 CRYZL1 MSX1 THUMPD2 UBC INF2 LASP1NB MMAB CCNP EFCAB13 TNFAIP3 DMTN NPIPB12 SAXO6 ID4 BDNF FAM3A RAB40C NDUFB8 C11orf21 ZFPM2 H2AC6 RNPEPL1 CTTN SLC15A2 PSMG3 GUK1 ADD3 PRR5 SS18L2 PITPNM2 RP9 CCDC71L VPS33B SLC25A37 RAB5C REX1BD SNRNP70 COA8 MAP2 MCRIP2 TNK2 RECQL5 CPOX EGLN3 ZNF7 B4GALT7 LY6G6D DCAF8 TUBG2 CORO6 TSC22D1 DIPK1B LZTS2 DAGLB CMTM2 ATG4A MRTFA CNST NT5C CBLB PMF1 DHRS1 ZNF394 RAB4B NPIPB15 POMP C16orf86 CEL TTC32 TNNC2 IKBKG PSPN BEST4 CHMP2A FHOD1 MADD POLR3K MYL5 DUSP22 INPP1 CCDC28B ZNF814 C8orf82 INPPL1 CAPS USPL1 RNF43 NAPRT PRDM6 AKAP19 ALG1L2 KIFC3 FOLR1 KCNS3 PRMT2 PIM2 VASP ZFAND5 HPCAL1 PIM3 TUBAL3 RIT1 LIMD2 ZMIZ2 RARG LIMS1 UNC13D CHCHD10 ALG13 PPP2CB ISCU GADD45G EMC3 GRHPR GRIN2A WNT5A PLAT EIF4G2 PITPNC1 FIS1 NMRAL1 SIAH1 OTUD5 ZNF692 BLVRB TMEM259 SLC17A7 STRIP2 NPIPA3 DPP7 EXOSC4 PQBP1 ZNF467 RASIP1 PLCXD1 PTGS1 NPPA H2AC18 COPE LRRC37A3 ENTREP1 PPM1J SNX22 CASQ1 TESK2 GJB5 ZNF789 GAD1 FASTK TCERG1L ITGAD S100A2 ELOB C1orf146 ADAT2 CLK2 KCNRG SELENOW CLEC2L KRTAP5-9 SLC16A5 PNPLA7 TRIM10 ALKBH3 SF3B1 TIMP1 MED4 CFAP45 GMPR CENPT LYL1 RING1 EGF RSPH1 KIF17 PARP6 WDR24 LDLRAD3 SLC38A12 HMGN1 SCAMP2 CALHM5 MAP3K11 ABI1 UQCC4 BANK1 DACT1 PFDN5 RHAG PLXNB3 TBC1D13 ACSF2 MTRF1L SHARPIN ZFAND2B DGKA SPINK8 PROSER2 MICA CKB MARCO RASGRP2 LURAP1L PLXNA3 ATP6V1E1 WDR83 TSPAN9 FTCD CORO1C SEMA6C CD40LG NOSIP LOC102723475 NQO2 MGLL PPP2R5A DDB2 DAZAP1 CGRRF1 MYL6 ACCSL RAP1B PDLIM7 DUSP5 ARHGEF3 SYVN1 QTMAN MEIS1 CYB5R3 CTDSP1 AVPR1A DUSP8 RECQL4 METTL1 TDRD12 RGS18 CABP4 CCDC106 LRRC71 CLDN16 VIL1 NIT1 SLC9A9 KDM6B GPX4 SAFB2 LEFTY1 SIRT3 LGI4 PPIC AGER CALML6 SLC25A45 G6PD DDX19A WBP1L HRC LENG8 ARAF NPHP3 CATSPERB VPS39 FAM110A YIF1B TOLLIP RSRP1 R3HDM4 ITGA2B SLC25A11 PNPLA2 INKA2 C2CD4B PLEK OAZ1 TMUB2 TTC38 PRUNE1 UBE2C BRD9 H2AC12 CPAP CCNL1 ING5 MRPL17 CCDC17 GALE FKBP8 GDI1 PSME3IP1 TBK1 TMEM88 ZRSR2 TRA2A RIPOR1 FHL3 DAPK3 DDIT3 NUDT2 PRR22 ZNF707 NADSYN1 SLC6A4 RIN3 PPP1R16A NDUFA10 PTS LAMTOR5 PF4V1 CCS IL11RA TRIM15 MAPK12 PDE11A PYCR2 FOSB SEMA3G PET100 ETFB PTPN7 METTL27 C6orf136 SRSF5 NPEPL1 WRAP53 TRIM40 JAK3 EXOC3 TDRP TMA7 MED15 MROH6 SMOX INAFM2 KCNK6 NAA38 SPMIP11 FBXL6 P3H1 PTCD1 NT5C3A CLK1 JMJD6 AUP1 NBPF19 POLR2G PPIAP40 KIFC2 EPOR MYLK ATAD3B CENPX DBNL APOE FLYWCH2 AP4B1 MMP17 FKBP2 WDR13 ELOVL4 KIF26B B4GALT4 GRIPAP1 USP12 MKRN1 CCDC150 SLC37A1 MRM3 OARD1 CCR4 DDAH2 UBXN6 HES4 ANO8 ADCK5 MRPL32 ALOX12 NR1H3 SPHK1 MCUR1 SCAMP4 TMEM11 CLTB H2AC21 GTPBP2 GSTZ1 PPM1B RGS3 LEPROT NAA10 SCNM1 ANXA3 PAN3 CHRNA2 DGKD TESC GABRE KLHL22 ZMYND12 ABCA9 SPTA1 TLCD2 NPRL3 SWI5 HSCB PGP RPAIN MAP1B MAP2K2 CCDC107 RIDA SIRT6 ARAP1 TSC2 LSMEM1 SLC9A1 TGFB1 LUC7L NEXN SCN1B CXXC4 SERTAD1 RAPGEFL1 BRMS1 CCN1 ANKS3 DCBLD2 GUCY1B1 OTUB1 LZTR1 SP8 KCNT2 RFNG SCRIB RAB27B RPL36 SRSF8 LYPLAL1 CPNE5 THOC6 ULK3 CDIP1 DEFA3 LYPLA2 C3orf62 LRRC39 TMEM63B DTX2 TM7SF2 PFDN2 ARRDC2 CYP2D7 ZC3H12C NUDT14 ACADS PLCB2 CLASRP ITGB1BP1 AXIN1 TMIE UBE2B MTMR10 VASN LY6G6C ENO3 CIAO3 GAB3 GSTM5 DPP9 PPIF DRC12 PSMD13 ABCA10 UBE2Q1 F2RL3 CORO1B DDX41 ACBD4 HAUS8 PLLP CZIB RBX1 COG4 NRDC POLR2H GPR155 DDX39A GNLY SH3PXD2A HTR2A PPP1R12C NPIPB5 CHPF2 BAG6 FAM50A MAP3K12 TALDO1 MFF KRTCAP3 TPRG1L C12orf76 CACNB3 CXCL3 WDR26 PRR5L PIP4P1 EML2 CLK3 C4B EML3 RILPL1 SHPK C11orf87 SLC44A2 MYCT1 IFRD1 NDUFB1 TRABD LYG1 TAF11 OR14L1 TTC39B UBXN1 ITPA CRYBA4 TRIM39 EHD1 DEFA4 CFAP58 NAXD CACNB1 WFDC1 IDH3G NLRX1 CCDC68 CYB5D2 PLEKHA4 APPL2 LY6G6F-LY6G6D PTGIR AURKAIP1 FBXO8 ASPSCR1 CLHC1 PPP1R35 SNRNP35 MASP1 TMC1 SEC31B SNAP23 NECAP2 DOK2 SRPK3 SREK1IP1 VARS1 RHBDD3 BIN2 NCKIPSD GMFG MYH9 MMP11 LCAT DOK1 PODNL1 TACC2 CAPZB CD28 MCOLN1 GTF2IRD2 FAM174C FBXO40 TSPAN32 CA5A ATP5F1D ENTPD3 RNF11 ADCY6 TMEM138 MARK3 WHR1 COASY SPACDR MCF2L NBEAL2 LRRC4 HCFC1R1 LOXHD1 BAX KEL KIAA0513 RUFY1 CHD3 STX4 DNAJC17 ATP2C2 SURF1 ITGB1BP2 UBE2F TTLL3 BBC3 RAB1A PPIE TERF2IP FAM234A NFE2 GRIN2C IL32 ABHD4 SLA2 PRKAR2B SLC10A3 TACO1 TRAPPC14 ICAM5 PSRC1 FYN MLST8 RAB24 H1-2 H2AC19 SPMIP8 SLC30A5 GP1BA ATOSB PTDSS2 DCST2 FZD4 MTIF3 TTC7B TBC1D17 TBC1D25 SH3TC2 TYK2 NPIPB13 DRICH1 NAGLU WIPI1 CLEC1B MRPL27 TRMT1 CTDSPL RDH12 H3C13 UCN H3C8 GRAMD1A TCEAL1 SLC50A1 SNRPC AK1 XYLT2 FERMT2 C2CD2L MTHFR FBXL15 CCDC12 CRYGS CCDC137 SYCP2L RDH11 GOLGB1 FURIN FKBPL OCM EHBP1L1 STARD10 BRICD5 MFSD2B PFKP SULT4A1 MYLK4 XPNPEP1 TSC22D4 RFX1 AFTPH TAF7L CCDC57 PRAF2 UQCC2 PLA2G6 UBA3 NPIPB3 CEP131 WDR18 TMED6 RSPH14 TMEM219 ARFIP2 AP2S1 METTL22 SIN3B HAMP FUT1 EIF2B4 FSTL4 PBX1 ZNF266 ENDOD1 JTB VPS8 ABHD11 TELO2 ELAPOR1 TBPL1 TYW2 CYS1 HDAC10 TMUB1 GNRH1 C4A LEFTY2 TBC1D7 CCNH RAB18 POLR3GL SH3BP1 TEPSIN TUBGCP6 OSGEP HBG2 CTRC UQCRHL UBALD1 PPP6R2 DNM1L TREML4 NDUFB2 LAMTOR2 SYBU SHISA8 SGSM2 RNF5 PAM16 IRAK4 ARHGAP24 MIEF2 DOK6 SLC25A10 WBP2 COL6A3 C19orf18 REEP4 RHOC FAM193B SMAD9 KALRN ZFTRAF1 YPEL3 TMEM175 H3C12 TIMM22 DGKI PRICKLE2 THAP3 GFOD1 MYL12A PARP10 GIPC1 EBAG9 FLOT1 SOD2 CMAS ZFAND2A TSR3 FCHSD1 H1-7 COQ2 PAQR7 RRBP1 CMC2 TMPRSS3 SULT1A1 B3GALT2 PNKP CTAG2 FLYWCH1 RPUSD1 MBD6 BTLA TAF1D OFD1 RIPOR3 GP5 RRAS SLX4 SH3BGRL3 RAPSN PEX16 DENND6B MED11 CHADL TBXA2R RGS13 BABAM1 CABP5 BAIAP2L2 LRRC45 MTERF3 CRTC2 F2R C2 RAB13 MICB UBA7 MRPS31 PCYOX1L GPBAR1 CRELD1 CCN2 TAF6L AGT MMRN1 NIT2 CMTM5 CAVIN2 ADCK1 H2BC21 SLC25A17 FAM194C GPR108 HBD ZNF263 SBSPON MFAP3L SUPT7L ST3GAL5 GEMIN7 NPIPA5 PSMA1 PRSS36 SIRT2 GOLGA7 C1orf116 CDC42EP3 ACD ILK TAF10 OSBPL7 EBP FERMT3 HOXA4 IVNS1ABP ADAM32 SPDYC SLC34A2 ZNF444 TNFSF9 GNB5 PYM1 TACC3 SWSAP1 POMZP3 ACR CRIPT FUOM MST1R AGFG2 PUF60 ASAP2 CTSK TMEM63A RGS1 ACTR10 GAK PYGB TMEM14C MED8 SCPEP1 LRIT2 TIA1 ARHGAP4 FITM1 TKTL1 SH3GLB2 PRDX6 NICOL1 TRIR PRICKLE3 MRPL12 ATG4D ARHGAP45 CAPN1 CDKN2D PTN CYP2F1 NFKBIL1 CCNL2 MORC1 RRP8 SNPH ENTPD8 MUC1 HHLA2 FAM209B FLNA CSRNP1 H3C2 SLC25A35 CHTF18 E4F1 DUSP1 AFAP1 L3MBTL2 CDH20 UROD MYOM1 PLCB3 TMEM91 ATP6V0B PRKAR1B LPAR5 EWSR1 MGAT4B SERTAD3 SNX11 REM2 TBL3 CRAMP1 AQP10 KLK1 DIAPH1 RLN1 IL17RE MRO SYCE1L ABCA5 H4C12 ATAD3C MIB2 INPP5A HEXIM1 BEST3 TBC1D20 CCDC85B MT-ND3 CPAMD8 LTBP4 SMCO2 NDUFAF6 PSMB6 NENF LOXL3 NCKAP1 BOP1 LSR GSTM4 DNHD1 P2RY12 FAM229A ZER1 TMEFF2 SERGEF CPEB4 TRPM4 H2BC17 SLC52A2 LRRC23 ZNF34 HAGH ELMOD3 DNAJC4 PGGHG GNG8 UIMC1 LYRM9 LIPH USP20 BAD EBF1 POLL ALDH16A1 GYPB NFKB2 HDAC3 ATP6V1F NBAS FOXRED1 LY6G6F INKA1 TSPAN15 MICALL2 LENG1 CCNDBP1 PSMA2 MBD3 TPCN2 NOP16 RNF208 PDE5A SIGLEC16 ACOT9 KLHDC8B GUCY1A2 MTX2 WASHC1 DNAJC28 JSRP1 ZNF524 ST6GAL2 GMPPA CDC37 EXOSC8 CLTA GRK5 UNC45B PDGFA SIRT7 RPL36AL MED16 ACCS MRPL55 ANKRD2 IFI27L2 RPS19BP1 ATOX1 NFKBIA BCKDHA EXOC3L4 GYS1 FES CUEDC1 TRIP10 IRF3 ATP5ME PARL C19orf33 PHF1 BEND2 GLOD5 OR2H2 ZNF688 DAAM1 ABHD17A SNRPN PPP1R15A PDE8B ZYG11A TCEAL9 CIRBP TWIST1
Column: mmc2.xlsx-Table_S3-Unnamed_1

Paper: PMC11615591 (part 1 of 3)
